Source: Rummagene, which extracts columns of genes from supplementary tables. Genes are given as human symbols even where the study used another organism, and not in the table's order.

Genes (19): APOE, APP, CHMP2B, EIF4G1, GABRB3, GBA1, GIGYF2, GRN, LRRK2, MAPT, PINK1, PRKN, PSEN1, PSEN2, SCARB2, SNCA, SNCB, SQSTM1, TREM2
Column: 13024_2019_Article_306.nxml--Gene
Caption: risk variants have been established. Genes reported to be associated with DLB are SNCA, LRRK**2**  Summary of genetic variants associated with DLB. Single nucleotide polymorphisms (SNP), allele or haplotype are listed. For SNPs rs numbers are provided and amino acid variant stated for exonic mutationsAPOESNCAGBASCARB2MAPTLRRK2SNCBPSEN1PSEN2GRNPARK2PINK1APPGABRB3BCL7C/STX1BTREM2CHMP2BSQSTM1EIF4G1GIGYF2

Paper: PMC6341685
